Paper: PMC12528643
Source: Rummagene, which extracts columns of genes from supplementary tables. Genes are given as human symbols even where the study used another organism, and not in the table's order.

Column: 12672_2025_3704_MOESM1_ESM.xls-Sheet2-Antibody
Genes (16): CD163, CD2, CD4, CD5, CD68, CD7, CR2, FCER2, FOXL2, NR5A1, PDPN, SOX10, SPN, TIA1, TNFRSF8, WT1
